Source: Rummagene, which extracts columns of genes from supplementary tables. Genes are given as human symbols even where the study used another organism, and not in the table's order.

Genes (19): APOA1 LIPC LIPG MYLIP ABCG5 LMF1 PCSK9 APOC2 ABCG8 APOC3 APOA5 LCAT GPIHBP1 ANGPTL3 GPD1 CETP SLCO1B1 APOB LIPA
Column: genes-12-01168.nxml--Gene
Caption: 27 genes, for which a clear relation between variants and dyslipidemia has been established (**Table 1**)  Gene panel for NGS analysis of heritable dyslipidemias in the Netherlands. The panel is composed of 29 genes, of which 3 were FH-causing and 24 were causal for other dyslipidemias, and cover 10 phenotypeslow-density lipoprotein receptorAPOBPCSK9LDL-receptor adaptor protein-1LIPAABCG5ABCG8apolipoprotein BANGPTL3APOC3MTPIDOLlipoprotein lipaseAPOC2APOA5GPIHBP1LMF1GPD1apolipoprotein EATP-binding cassette A1LCATAPOA1scavenger receptor B1CETPLIPGLIPCcytochrome P450, family 27A, polypeptide 1secretion associated Ras related GTPase 1Bcytochrome P450, family 7A, polypeptide 1SLCO1B1

Paper: PMC8392502
